Paper: PMC10833472 (part 3 of 3)
Gene lists read by software from the paper's tables and supplementary files (Rummagene). Names were converted to human gene symbols, whatever the organism studied; row order is not kept.

Column: pwad039_suppl_supplementary_tables.xlsx-Table_S7-Table_S7_List_of_proteins_annotated_in_aging-associated_serum_proteins
Genes (1496): ABHD14A ABL1 ABL2 ACACB ACAN ACAP2 ACBD7 ACP1 ACP5 ACYP2 ADA2 ADAM11 ADAMTS13 ADAMTS3 ADAMTS4 ADAMTS5 ADAMTS6 ADGRF1 ADGRF5 ADGRG5 ADH1B ADH4 ADM ADPGK ADSS1 ADSS2 AFP AGER AGFG1 AGR2 AGRP AHSG AIFM1 AKR1A1 AKT1 AKT2 ALCAM ALDOA ALDOC ALKAL2 ALOX15B AMBN AMELX AMY1A ANAPC10 ANAPC7 ANGPT1 ANGPT4 ANGPTL4 ANGPTL8 ANOS1 ANP32A ANP32B ANXA1 ANXA2 APBB1 APBB3 APLP2 APMAP APOB APOE APOF APOL1 APP ARFGAP2 ARFIP2 ARHGAP1 ARHGAP25 ARHGAP30 ARHGAP5 ARHGDIB ARHGEF1 ARHGEF10 ARHGEF25 ARL1 ARL11 ARL3 ARPP19 ARRDC3 ARSB ARSK ART3 ART4 ARTN ASAH1 ASAH2 ASCC1 ASGR2 ASIC4 ASIP ASL ASPH ASPN ATAD1 ATF6 ATG7 ATP1A1 ATP1B2 ATP5F1B AURKA AURKB AXIN2 AZGP1 B3GAT3 B3GNT2 B3GNT8 B4GALT1 B4GALT3 B4GALT7 BAG4 BAGE3 BCAN BCL2A1 BDNF BDP1 BGLAP BGN BID BIN1 BIRC5 BMP10 BMP6 BMP7 BMX BOC BPGM BPI BPNT2 BRD1 BST1 C11orf68 C14orf180 C14orf93 C17orf67 C1QBP C1QC C1QTNF1 C1QTNF3 C1QTNF5 C1RL C1orf56 C2orf66 C3 C3orf18 C3orf52 C4A C5orf15 C5orf63 C6 C6orf89 C8A C9 CA10 CA3 CA6 CACNA2D3 CALB1 CALCA CAMK1D CANT1 CAPN2 CAPN3 CARS1 CARTPT CASP2 CASP3 CAST CAT CAV2 CBFB CBL CBLN1 CBLN4 CBR1 CBS CBX5 CCDC126 CCDC80 CCL1 CCL11 CCL13 CCL14 CCL16 CCL17 CCL19 CCL21 CCL22 CCL23 CCL25 CCL27 CCL28 CCL3 CCL5 CCL7 CCM2 CCN1 CCN4 CCNB1IP1 CCPG1 CD163 CD177 CD2 CD209 CD226 CD34 CD36 CD3E CD4 CD47 CD5 CD55 CD58 CD59 CD63 CD70 CD8B CD93 CD96 CDC42 CDC42BPB CDH12 CDH15 CDH3 CDH5 CDH7 CDHR1 CDHR3 CDK2AP1 CDK5 CDK8 CDKN2B CDNF CDON CDSN CDY1 CEACAM1 CEL CELA2A CELF2 CEMIP2 CEP57 CFC1 CFI CFP CGA CGB2 CHAD CHCHD10 CHCHD2 CHEK1 CHGA CHGB CHI3L1 CHI3L2 CHIT1 CHP1 CHRD CHRDL1 CHST11 CHST14 CHST15 CHST5 CHST9 CIAO2A CILP CIRBP CISD2 CKB CLEC11A CLEC12A CLEC14A CLEC2L CLEC4M CLIC5 CLINT1 CLK2 CLMP CLN5 CLPS CLPSL2 CLSTN3 CNTFR CNTN2 CNTN5 COA3 COCH COG8 COL11A2 COL15A1 COL18A1 COL1A1 COL28A1 COL8A1 COLEC10 COLEC12 COMMD1 COPS2 COX4I2 COX6C COX7A1 CPA2 CPA4 CPNE1 CPXM1 CREB3L4 CREBBP CRHBP CRIM1 CRISP2 CRISP3 CRK CRKL CROT CRP CRYBB2 CRYZL1 CSDC2 CSDE1 CSF2RB CSK CSMD2 CSNK1D CSNK2A1 CSPG4 CSRP2 CSRP3 CST6 CST8 CT55 CTBS CTCF CTRB1 CTRC CTSA CTSF CTSH CTSO CTSS CTSV CTSZ CUL4B CUZD1 CXCL1 CXCL10 CXCL11 CXCL13 CXCL14 CXCL16 CXCL8 CXCL9 CYB5A CYB5R3 CYCS CYP3A4 CYTH2 CYTH4 DAG1 DAPK2 DBNL DCBLD2 DCK DCN DCP1A DCTN2 DCTPP1 DDX39B DEFB1 DEFB103A DEFB106A DEFB107A DEFB112 DEFB116 DEFB119 DEFB123 DEFB128 DEFB134 DES DGCR2 DGCR6 DGKB DHFR DHX58 DHX9 DIABLO DIMT1 DIRAS3 DKK1 DKK4 DLK1 DNAJB11 DNAJB12 DNAJB2 DNAJC10 DNAJC17 DNAJC19 DOK2 DPEP2 DPP10 DPT DPY30 DPYSL3 DRGX DSC2 DSC3 DSG1 DSG2 DTX3L DUSP4 DYNAP DYRK3 ECE1 ECRG4 EDA EDA2R EDC4 EDN2 EFNA3 EFNA4 EFNB1 EFNB2 EFNB3 EGF EGFR EHD4 EHMT2 EIF1AD EIF2B1 EIF3G EIF3J EIF4EBP2 EIF5 EIF5A ELAPOR1 ELAVL1 ELK3 ELL2 ELMO1 EMC1 EMC4 EMID1 EMILIN3 ENG ENO2 ENOX2 ENPP5 ENPP7 ENTPD1 EPHA10 EPHA2 EPHA5 EPHB6 EPO EPS15L1 ERAP1 ERAP2 ERBB3 EREG ERH ERLEC1 ERLIN1 ERO1B ERP44 ESAM ESM1 ETNK1 EVI2B EVPL EWSR1 EXTL2 F10 F2 F3 F8 FABP1 FAM151A FAM163A FAM163B FAM174A FAM174B FAM177A1 FAM209B FAM20A FAM20B FAM234B FAM24B FAM3B FAM3D FAS FBLN1 FBP1 FBXO3 FCAR FCER2 FCGR1A FCGR2A FCGR2B FCGR3B FCMR FCN2 FCRL1 FCRL4 FGA FGF5 FGF6 FGF7 FGF8 FGR FHIT FJX1 FKBP14 FKBP2 FKBP6 FKBP7 FLNA FLRT2 FLRT3 FLT3 FNDC4 FNDC5 FRZB FSTL3 FUT5 FUT9 GABARAPL1 GABARAPL2 GALNT2 GALNT3 GALP GAS1 GBP6 GCA GCG GCK GCNT1 GCNT2 GDF11 GDF15 GDF5 GEM GET3 GFRA1 GFRAL GFUS GGA1 GGA3 GH1 GHR GHRL GJD2 GLCE GLO1 GLRX2 GLTPD2 GMFG GNAI3 GNGT2 GNLY GNPNAT1 GNPTG GNRH2 GNS GOLM1 GOLM2 GOSR1 GOT1 GP1BA GPC1 GPC5 GPC6 GPD1L GPHA2 GPI GPLD1 GPNMB GPR135 GPR26 GPX7 GRB14 GRB2 GREM2 GRID2 GRN GRPEL1 GSKIP GSTA3 GSTA4 GSTK1 GSTO1 GSTP1 GTF2I GUCA2B GXYLT1 GZMB GZMM H1-10 H2AC25 H6PD HAPLN1 HAVCR1 HAVCR2 HCAR2 HDGFL2 HDLBP HEPHL1 HERC1 HERC4 HERC5 HGF HIF1A HINT1 HJV HK1 HK2 HMG20A HMGB2 HMGCS1 HMGN1 HMOX2 HNRNPA2B1 HNRNPAB HNRNPC HNRNPDL HNRNPM HP HPGD HS3ST3A1 HS6ST1 HS6ST2 HSD17B1 HSD17B10 HSD17B14 HSPA6 HTATIP2 HTN1 HTRA2 HYAL1 IBSP ICAM4 ICOS IDUA IER3IP1 IFNA10 IFNA14 IFNA5 IFNGR2 IGDCC3 IGDCC4 IGF1 IGFBP1 IGFBP3 IGFBP6 IGFBP7 IGFL3 IGFL4 IGFLR1 IGLL1 IGLON5 IGSF11 IL11 IL13RA1 IL15RA IL17A IL17RA IL17RC IL17RD IL18BP IL19 IL1A IL1R2 IL1RN IL22RA2 IL23R IL25 IL27RA IL2RB IL31 IL33R IL34 IL36G IL36R IL37 IL3RA IL5RA IL6 IL6ST IL9 ILF3 ING1 INHBA INHBC INPP5E INSL3 INSR IQCF1 ISCU ISL1 ISLR2 IST1 ITGA1 ITGA5 ITGAV ITGB7 ITIH1 ITIH5 ITM2A ITM2C ITPRIPL1 JAM3 JPH1 JUN KCNA10 KCNE5 KCNF1 KCNG4 KCNIP1 KCTD5 KDR KEL KIAA0040 KIAA0319L KIAA2013 KIR2DS2 KIR3DL2 KIRREL3 KIT KITLG KLK12 KLK15 KLK3 KLK4 KLK7 KLK8 KLRC1 KLRC3 KMT5C KPNA4 KRT18 KRT20 KRTDAP L1CAM LAG3 LAIR1 LAMA1 LAMC2 LAMP3 LARGE1 LCK LCT LDHB LEPR LGALS1 LGALS2 LGALS4 LGALS7 LGALS9 LGMN LHB LIFR LILRA4 LILRA5 LILRB1 LILRB2 LILRB4 LILRB5 LINGO1 LIPN LMAN2 LMOD1 LOC102724197 LONP1 LPCAT2 LPO LRFN1 LRIG3 LRIT3 LRP1 LRP8 LRPAP1 LRPPRC LRRC15 LRRC37A2 LRRK2 LRRTM2 LSAMP LST1 LTA LTBP4 LTBR LTF LYG1 LYN M6PR MADCAM1 MAGEA10 MAGEB10 MAGI2 MAN1A2 MAN1B1 MANBA MANEA MANSC1 MANSC4 MAP2K1 MAP3K3 MAP3K7 MAPK1 MAPK13 MAPK14 MAPK3 MAPK8 MAPKAPK3 MAPKAPK5 MASP1 MATK MATN4 MAZ MB MBD4 MBL2 MCEMP1 MCF2L MCFD2 MCTS1 MDK MED1 MET MFAP2 MFAP4 MFAP5 MFGE8 MGA MGAT4B MIA MICALL2 MICB MINAR1 MINPP1 MLN MLYCD MMP10 MMP12 MMP13 MMP2 MMP9 MMRN2 MOB1A MPL MPO MPP7 MPST MPZ MRAP2 MRC1 MRC2 MRM3 MRPL34 MSMB MSMP MSR1 MSRB3 MSTN MT1F MTFR1 MTHFS MTMR1 MTPAP MUSK MXRA7 MXRA8 MYBPC1 MYC MYCT1 MYOM2 MYORG MYSM1 MYZAP NAAA NAALAD2 NAB1 NADK NAGPA NAMPT NAT1 NBL1 NCAM1 NCAM2 NCMAP NCR2 NCR3LG1 NDC80 NDST1 NDUFAF8 NDUFB11 NDUFB4 NDUFV2 NECTIN2 NEGR1 NELL2 NEO1 NET1 NFASC NFU1 NGFR NID1 NISCH NLGN4X NLRP4 NMB NOTCH1 NOTUM NOVA1 NPC2 NPDC1 NPFF NPIPB3 NPPA NPPB NPS NPTX2 NPW NR1D2 NR1H2 NR4A1 NRCAM NRG2 NRXN1 NRXN3 NSDHL NSF NSG1 NSG2 NTF3 NTN1 NTN4 NTRK3 NUDC NUDT12 NUDT16L1 NUDT8 NUDT9 NXF1 NXT1 OAF OBP2A OBP2B ODC1 OLFML3 OMD OPRPN ORC6 OTUB2 P2RX6 P4HA1 PABPC3 PABPC4 PAFAH1B2 PAICS PAIP1 PAK3 PAK4 PAM PAPPA PAPSS1 PARVA PATE1 PAXIP1 PC PCBD1 PCBP1 PCDH10 PCDHA4 PCDHAC2 PCDHB10 PCDHB2 PCDHB4 PCOLCE PCSK1 PCYOX1L PDCD5 PDE2A PDE4D PDE7A PDGFA PDGFB PDGFD PDIA5 PDLIM4 PDRG1 PDXK PEAR1 PENK PEX14 PFDN5 PGK1 PGK2 PGLYRP1 PGRMC1 PGRMC2 PI15 PIANP PIGR PIK3C2A PIK3CA PIK3CG PIN4 PIP4K2A PIR PITPNA PITPNB PKD2 PLA2G12B PLA2G2A PLA2G2C PLAU PLAUR PLBD1 PLCG1 PLD3 PLG PLOD2 PLOD3 PLXNA1 PLXNB2 PLXNC1 PMEL PMEPA1 POFUT1 POFUT2 POFUT3 POGLUT1 POGLUT3 POLR1C POMC POSTN PPARA PPBP PPIH PPIL2 PPM1A PPP1R3B PPP2R3A PPT1 PPY PRB4 PRCP PRDM4 PRELP PRG3 PRKAA1 PRKACA PRKAR1B PRKCA PRKCB PRKCZ PRKN PRL PRLH PRLR PROC PRPF6 PRPSAP1 PRRG1 PRSS1 PRSS2 PRSS22 PRTN3 PSAPL1 PSD PSD2 PSG2 PSG3 PSG4 PSG5 PSG6 PSMA1 PSMA2 PSMA6 PSMB5 PSMD11 PSMD7 PSME1 PSME3 PTCHD3 PTEN PTGDS PTGFRN PTH PTHLH PTK6 PTN PTP4A2 PTPN1 PTPN11 PTPN4 PTPN7 PTPRD PTPRH PTPRR PTPRS PTPRU PUS1 PVRIG PXYLP1 PYDC1 PYGL PYY QPCT QSOX1 QSOX2 RAB26 RAB27A RAB35 RACGAP1 RAD23B RAD51 RAD51D RAET1E RANBP3 RAP1GDS1 RARRES1 RASA1 RB1 RBBP5 RBFOX2 RBM23 RBM3 RBM39 RCAN1 RCN2 RDH16 RECQL REG4 RELB RELL2 RET RETN RETSAT REXO2 RFESD RFNG RGMA RGMB RGS18 RGS19 RHOA RHOD RHOG RIC3 RIDA RIPK2 RLBP1 RMDN1 RMDN3 RNASE1 RNASE4 RNASE6 RNF128 RNF43 RNF8 ROBO1 ROBO2 ROCK2 ROR1 ROR2 RPLP2 RPN1 RPS27A RPS3A RPS4X RPS7 RRM1 RRM2B RSPO3 RSPO4 RSRP1 RTBDN RTN4R RUFY1 S100A11 S100A12 S100A13 S100A4 S100A6 S100A9 SAP30 SATB1 SAXO6 SCARA3 SCARB2 SCARF2 SCG2 SCG3 SCGB1C1 SCGB1D2 SCGB2A1 SCIN SCN2B SCO1 SCP2D1 SCUBE1 SDF2L1 SEC13 SECTM1 SEL1L2 SELENOS SELL SELP SELPLG SEMA3A SEMA3B SEMA3E SEMA6A SEMA7A SEMG2 SERAC1 SERPINA10 SERPINA12 SERPINA4 SERPINA6 SERPINA9 SERPINC1 SERPINE1 SERPINF1 SERPINF2 SERPING1 SF1 SF3B4 SFRP1 SFRP2 SFTPC SGCB SGTA SH2D1A SH3BP2 SHC1 SHC2 SHISA3 SIAE SIGIRR SIGLEC11 SIGLEC12 SIGLEC7 SIGLEC9 SIRPB2 SIRT2 SIRT5 SKIL SKP1 SLAMF1 SLAMF8 SLC14A1 SLC14A2 SLC22A16 SLC26A11 SLC35G2 SLC4A8 SLC5A5 SLC5A8 SLC6A14 SLC6A16 SLITRK4 SLITRK5 SLURP1 SMAD2 SMAD4 SMAP1 SMC3 SMIM9 SMOC1 SNCA SNORC SNRPA SNU13 SNX17 SNX4 SNX8 SOCS3 SOD2 SORBS3 SPARC SPARCL1 SPAST SPATA20 SPATA9 SPG21 SPINK13 SPINK5 SPINK6 SPINT1 SPINT2 SPINT3 SPOCK1 SPOCK2 SPOCK3 SPON1 SPSB1 SPTLC1 SRSF6 SRSF7 SSB SSMEM1 SSR1 SSRP1 SST SSU72 ST3GAL1 ST3GAL6 ST6GAL1 ST6GALNAC1 ST6GALNAC6 ST8SIA4 ST8SIA6 STAP1 STAR STAT1 STAT3 STC1 STIP1 STK16 STK17B STMN2 STMN3 STMN4 STOM STX1B STX2 STX6 STX8 SULF2 SUMF1 SUMO3 SUN3 SUN5 SURF1 SVEP1 SYNE2 SYT11 SYT17 SYT2 SYT3 SYT7 TAC1 TAC3 TAFA4 TAFA5 TAPBP TAX1BP3 TBCA TBCE TBX22 TBXAS1 TDP1 TEAD4 TEK TENM4 TESC TEX29 TF TFF1 TFF2 TFF3 TFPI TFPI2 TFRC TGFA TGFB1 TGFB2 TGFB3 TGFBI THBS2 THBS3 THPO THSD1 THSD7A THYN1 TIE1 TIMP4 TINAGL1 TIRAP TLN2 TLR1 TLR2 TLR4 TMED10 TMEM132A TMEM132B TMEM132C TMEM132D TMEM190 TMEM70 TMEM87B TMEM9 TMIE TMPO TMPRSS11A TMPRSS15 TNC TNFAIP6 TNFRSF10D TNFRSF11A TNFRSF11B TNFRSF19 TNFRSF1A TNFRSF1B TNFRSF4 TNFRSF6B TNFSF13B TNFSF15 TNFSF4 TNNI3 TNR TNS4 TNXB TOLLIP TOM1L1 TOP1 TOR1AIP1 TP53I11 TPPP2 TPSB2 TPST1 TPST2 TPT1 TRA2B TRAF4 TRAT1 TREM1 TREML2 TREML4 TSG101 TST TTC17 TTC9B TTL TTN TWF1 TWSG1 TXNDC5 TXNIP TXNRD1 TYK2 TYRO3 UBB UBC UBE2G2 UBE2I UBE2J1 UBE2J2 UBQLN4 UBXN4 UCK2 UCMA UFC1 UFM1 UGP2 UGT1A6 UGT2A1 UNC13A UNC5A UNC5C UQCRB VAMP5 VAMP8 VAPA VAPB VARS1 VAV3 VCY VEGFA VEGFC VEGFD VIT VPS29 VRK1 VTI1B VTN WDR1 WFDC13 WFDC2 WFDC3 WFIKKN1 WFIKKN2 WNK3 XCL1 XPNPEP1 XXYLT1 YWHAB YWHAQ YWHAZ ZAP70 ZHX3 ZNF18 ZNF23 ZNF276 ZNF334 ZNRF4

Column: pwad039_suppl_supplementary_tables.xlsx-Table_S8-Table_S8_Marker_genes_of_each_hepatocyte_subtype
Genes (149): ABCC4 ABCD3 ABLIM1 ACMSD ACSM1 ADH4 ADH6 ADIPOR2 ADRB2 AGMO ALB ANKS1B APOC1 ARG1 ARHGAP24 ARHGEF26 ARHGEF28 ASTN2 ATP13A3 B4GALT6 BCAS3 CADM1 CAMK1D CD36 CDC42BPA CDK6 COBLL1 CTH CYP2B6 CYP2E1 CYP3A4 CYP3A7 DAAM2 DENND1A DISC1 DLC1 DNAJC1 DOCK4 DPYS EFNA5 EML4 ENPP1 ERICH3 ETNPPL FAM20A FBXL7 FGF13 FGFR2 FHIT FKBP5 FMNL2 FMO3 FNDC3A FNDC3B FTO GABRG3 GHR GK GLS2 GOT1 GPAM GPC6 GREM2 HAL HSD17B6 HSDL2 IMMP2L IQGAP2 ITIH3 ITM2A ITPR1 ITPR2 JAZF1 KCND3 KCNH7 KCNJ3 LGR5 LMBRD1 LRMDA MAP3K13 MAST4 MBNL2 MRPL50 MTHFD2L NFIB NR5A2 NRG1 NRP1 NSMCE2 NTM OSBPL10 OXR1 PAH PANK1 PBX1 PITPNC1 PLD1 PLIN2 PLPP1 PROX1 PSD3 PTBP3 PTPRG PTPRK RALGPS2 RAPGEF5 RBMS1 RETREG1 RORA SDS SGIP1 SGMS1 SH3BP5 SH3D19 SHROOM3 SIK3 SLC13A3 SLC19A2 SLC1A2 SLC25A51 SLC2A2 SLC38A4 SLC6A2 SLC7A2 SLCO1B1 SNRK SNTB1 SORBS1 SORBS2 SORD SOX5 STS TBX3 TF TLCD4 TMTC2 TPST1 TRIM13 TSC22D2 UBE2H UGT1A8 ULK4 UPP2 ZBTB20 ZNF331 ZNF385D ZNF804B ZNRF3 ZSCAN25

Column: pwad039_suppl_supplementary_tables.xlsx-Table_S9-Table_S9_List_of_genes_annotated_in_hepatic_functional_gene_sets
Genes (29): AASS ACMSD AGXT ARG1 ARG2 ASPG AUH CBLB CPQ CTSB FMO1 FTCD GLDC GOT1 GPT GSK3B HAL HAO1 HPD IDO2 PAH PCK1 PLA2G15 SARDH SCP2 SDS SDSL TDO2 UROC1

Column: pwad039_suppl_supplementary_tables.xlsx-Table_S9-Unnamed_1
Genes (16): ALDH18A1 ARG1 ASL ASS1 CPS1 GLS2 GOT1 GPT MDH2 NAGS OAT OTC PYCR1 SLC25A12 SLC25A13 SLC25A15

Column: pwad039_suppl_supplementary_tables.xlsx-Table_S9-Unnamed_2
Genes (26): ABCC4 ABCD3 ACSM1 ARG1 CYP2B6 CYP2C18 CYP2E1 CYP3A4 CYP3A7 FBP1 FMO1 FOS GABRG3 HSP90AA1 PLIN2 RORA SHANK2 SLC1A1 SLC1A2 SLC6A11 SLC6A2 SLCO1B1 SORD TP53I13 TXNIP UGT1A8

Column: pwad039_suppl_supplementary_tables.xlsx-Table_S9-Unnamed_3
Genes (17): ACOT8 ACOX2 AKR1C4 AKR1D1 AMACR BAAT CH25H CYP27A1 CYP39A1 CYP46A1 CYP7A1 CYP7B1 CYP8B1 HSD17B4 HSD3B7 SCP2 SLC27A5

Column: pwad039_suppl_supplementary_tables.xlsx-Table_S10-Table_S10_Aging_DEGs_of_hepatocyte_subtypes_in_cynomolgus_monkey_livers
Genes (1405): A1BG A1CF AACS AASS ABCA1 ABCA13 ABCA6 ABCA8 ABCA9 ABCB4 ABCC3 ABCC4 ABCC6 ABCC9 ABCD3 ABCF1 ABCG8 ABHD17B ABHD3 ABI2 ABL2 ACACA ACADSB ACADVL ACAT1 ACLY ACMSD ACSF3 ACSL4 ACSL5 ACSM1 ACSM3 ACSS2 ACSS3 ACTN4 ACVR2B ADAM12 ADAMTSL3 ADCY9 ADGRF3 ADGRG7 ADGRL2 ADGRL3 ADGRV1 ADH4 ADI1 ADIPOR2 ADK ADRA1A ADRA1B AFAP1L1 AFDN AFF1 AFG2A AFG3L2 AFMID AFP AGMAT AGMO AGO2 AGXT AHCY AHCYL2 AHI1 AHSG AIG1 AK4 AKAP6 AKAP9 AKNA AKR1A1 ALAD ALAS1 ALB ALCAM ALDH1A2 ALDH1L1 ALDH4A1 ALDOB ALG5 ALOX12 ALPK1 ALPL AMPD2 ANGEL1 ANGPT2 ANGPTL3 ANKIB1 ANKRD12 ANKRD13C ANKS1A ANKS1B ANKS3 ANO10 ANO6 ANPEP ANTXR1 ANTXR2 ANXA6 AOX1 AP3B1 AP3S1 APCS APEH APLP2 APOA2 APOA5 APOC1 APOC2 APP APPBP2 AQP9 AR ARB2A ARF3 ARFGAP2 ARFGEF3 ARFRP1 ARG1 ARG2 ARGLU1 ARHGAP10 ARHGAP24 ARHGAP26 ARHGEF10L ARHGEF12 ARHGEF28 ARID1B ARID5B ARL14EP ARL4D ARRDC3 AS3MT ASB3 ASPA ASPH ASTN2 ASXL1 ATAD1 ATE1 ATF2 ATF5 ATG2A ATIC ATL3 ATOSA ATP11A ATP11B ATP11C ATP13A4 ATP2A2 ATP2B1 ATP2B2 ATP2B4 ATP5F1A ATP5F1B ATP5F1D ATP5PO ATP6V0D2 ATP6V1C2 ATP8A1 ATRNL1 ATXN2 AVL9 AZGP1 AZIN1 B4GALT1 BAAT BACE2 BAIAP2L1 BBOF1 BBX BCHE BCL2 BCL2L1 BCO2 BCR BDP1 BHLHE40 BHMT BICD1 BKGD BLMH BMAL1 BMAL2 BMP2K BMPR2 BOD1L1 BRAT1 BRD10 BRD2 BRD3 BRD4 BUD13 C1S C2 C21orf91 C2CD5 C5 C6 C8A C9 CA5A CA8 CACNA1D CADPS2 CALU CAMK1D CAMK2D CAMKMT CAMSAP1 CAMTA1 CANX CAPZA1 CAPZB CARMIL1 CARS1 CARS2 CASP4 CAST CBX1 CCAR1 CCDC134 CCDC141 CCDC149 CCDC18 CCDC68 CCDC69 CCDC7 CCM2 CCNH CCS CD36 CD46 CD55 CDAN1 CDC14A CDC42BPA CDC42SE2 CDH2 CDH4 CDIN1 CDIP1 CDK3 CDK5RAP2 CDKAL1 CECR2 CEMIP2 CENPC CEP112 CEP350 CEP68 CEP83 CERS6 CERT1 CES2 CFAP43 CFHR5 CFI CGGBP1 CGNL1 CHD1L CHD9 CHI3L1 CHKA CHLSN CISH CKAP2 CLASP1 CLASRP CLEC16A CLIC4 CLMN CLTC CLU CLUH CLYBL CNBP CNN3 CNOT2 CNOT4 CNTN5 COBL COG3 COL27A1 COL4A1 COL4A2 COMMD1 COMMD10 COPS7B COQ10B CORIN CP CPEB2 CPEB3 CPEB4 CPN1 CPQ CPT1A CRAT CREB3L2 CRELD2 CRP CRY1 CRY2 CSAD CSDE1 CSPP1 CSRNP3 CSTF3 CTDP1 CTNNA3 CTSB CTSF CUL1 CUL5 CUX2 CYC1 CYP17A1 CYP27A1 CYP2B6 CYP2C18 CYP2C8 CYP2C9 CYP2E1 CYP2U1 CYP3A4 CYP3A43 CYP3A7 CYP51A1 CYP7A1 CYP7B1 DAAM1 DAB1 DAG1 DAPK1 DCAF5 DCP1A DCP2 DDAH1 DDIT3 DDIT4 DDR2 DDX5 DDX6 DENND1A DENND4A DENND4C DEPP1 DGAT1 DGAT2 DGKD DGKH DHODH DHTKD1 DICER1 DIP2B DIP2C DIPK2A DIS3L2 DISC1 DISP1 DLD DLG1 DLG3 DMAC2 DMGDH DMXL2 DNAH14 DNAH6 DNAH9 DNAJA1 DNAJC3 DNAJC5 DNHD1 DOCK4 DOCK7 DPH1 DPH2 DPH5 DPP6 DPY19L3 DPYD DRC1 DSP DSTN DUSP10 DYM DYNC1I1 DZANK1 EBNA1BP2 ECE1 ECHDC2 ECHDC3 ECHS1 ECI1 ECSIT EDEM1 EDEM3 EFCAB7 EFNA5 EGFR EGR1 EHBP1 EHHADH EIF2AK3 EIF3E EIF3H ELF1 ELOA ELOVL2 ELOVL6 EMC2 ENG ENPEP ENPP2 ENSA ENTPD5 EPAS1 EPB41L4A EPC1 EPHA6 ERBB4 ERBIN ERICH1 ERLEC1 ERO1B ESR1 ESR2 ESRRA ETNK1 ETNK2 ETS2 ETV6 EVI5 EVL EXOC2 EXT1 EXT2 EYS F12 F13B F2 F9 FAAH FABP1 FAH FAM120B FAM168A FAM20A FAM227B FAM78B FARP2 FBH1 FBP1 FBP2 FBXL17 FBXL5 FBXL7 FBXO11 FBXO21 FBXO31 FBXW7 FCSK FDX1 FETUB FGB FGD6 FGF12 FGFR2 FGG FGGY FGL1 FHIT FLNB FMNL2 FMO1 FMO5 FN1 FNBP1L FNDC3A FNDC3B FNDC4 FNIP2 FOCAD FOS FOXK1 FOXN2 FOXO1 FPGS FRMD1 FRRS1 FRS2 FSCN1 FST FTCD FTO G3BP1 G6PC1 GAB1 GAB2 GABRG3 GALK2 GALNT1 GAREM1 GARNL3 GASK1A GATA4 GATM GBA3 GBE1 GBF1 GBP3 GC GCAT GCH1 GDNF GDPD4 GET4 GFPT1 GHR GK GLDC GLG1 GLYAT GLYCTK GNE GNG13 GOLGA4 GOLGB1 GOLPH3 GOLPH3L GOLT1B GOT1 GPAM GPAT4 GPC5 GPCPD1 GPHN GPI GPR108 GPR137B GPR156 GPS1 GPT GPT2 GRAMD2B GRHPR GSTM5 GSTZ1 GTSE1 GYG2 HADH HADHA HAMP HDAC4 HDAC5 HDLBP HELB HEMK1 HERC1 HERC4 HERPUD2 HIBCH HIP1R HIPK2 HIPK3 HM13 HMBOX1 HMGCL HMGCR HMGCS1 HMGCS2 HPD HPS5 HRG HSD11B1 HSD17B12 HSD17B13 HSD17B3 HSDL2 HSP90AA1 HSPA12A HYOU1 IBTK ID2 IDI1 IDO2 IFNGR1 IFT52 IGF1 IGF2R IGFBP1 IGFBP2 IGHMBP2 IKBKG IL1R1 IL1R2 IL1RAP IL1RN IL6R IL7 IMMP2L IMPA2 INO80 INPP5A INSL6 INSYN2A INTS4 IQGAP2 IRAK2 ISM1 ITFG1 ITFG2 ITGAL ITIH1 ITPK1 ITPR1 ITPR2 IVD IWS1 JAK1 JAK2 JARID2 JAZF1 JMJD1C JUN KALRN KANK1 KANSL3 KAT2A KAT6A KCND2 KCND3 KCNH7 KCNIP3 KCNJ3 KCNQ1 KCNT2 KDELR2 KDM4B KHDRBS1 KHDRBS3 KIAA0040 KIAA0319L KIAA0825 KIAA1217 KIF13A KIFC3 KIZ KLF12 KLF15 KLF6 KLF9 KLHL28 KNG1 KSR1 KYNU LARGE1 LARP1B LBP LBR LCORL LDHA LDLR LDLRAD3 LDLRAD4 LEPR LGI1 LGI4 LHPP LIMK2 LIN52 LITAF LMBRD1 LPGAT1 LPIN2 LPIN3 LPP LRCH1 LRIG1 LRMDA LRP1 LRRC28 LRRC74A LRRFIP2 LRRK2 LSM14A LSS LUC7L3 LVRN MACF1 MACROD1 MAGI1 MAGI2 MAGT1 MAML3 MAN1A1 MAN1B1 MAN1C1 MAN2A1 MAOB MAP2K5 MAP3K13 MAP3K20 MAP4K4 MAP7 MAPK8IP3 MAPKAP1 MAPKAPK2 MAPT MARCHF6 MARCHF7 MARK3 MAST4 MATN2 MB21D2 MBNL2 MBTD1 MCC MCF2 MCF2L MCM7 MCRIP2 MEIS2 MERTK MET METAP2 METTL14 MFAP3L MFN2 MFSD2A MGAT5 MGLL MGRN1 MIA2 MIB1 MICU1 MICU2 MID1 MIER1 MINDY3 MISP MLXIPL MMAB MMD2 MNAT1 MON2 MORF4L2 MPC1 MPDZ MRPL39 MRPS28 MRPS31 MRTFB MSH3 MSMO1 MTA1 MTA3 MTARC2 MTDH MTG2 MTHFD2L MTNAP1 MTR MTSS1 MTUS1 MTUS2 MVD MYH10 MYO18A MYO19 MYO1B MYO1D MYO1E MYO5A NAA16 NAA25 NAA50 NABP1 NAPG NAT10 NAV2 NAXD NBAS NBEAL1 NCK2 NCOA1 NCOA2 NDFIP1 NDUFA13 NDUFS4 NEK6 NFIA NFIB NFIC NFIL3 NFKBIZ NID1 NIT2 NKAIN3 NKTR NLK NLRX1 NNT NOCT NPAS2 NPC1L1 NPEPPS NR1H4 NR3C1 NR4A1 NR5A2 NR6A1 NRBP2 NRF1 NRG1 NRG2 NRG3 NRG4 NRP1 NSD1 NSF NT5C2 NTM NTN1 NUCB2 NUCKS1 NUP210 NWD2 OCIAD2 OGDHL ONECUT1 OPTN OSBPL1A OSBPL6 OSBPL8 OSER1 OSMR OSTC OXA1L OXER1 OXR1 PACSIN2 PAEP PAH PALLD PALM2AKAP2 PANK3 PAPOLA PARD3 PARD3B PARVB PAXBP1 PBLD PC PCCA PCDHAC2 PCED1A PCK1 PCK2 PCMTD1 PCOLCE2 PCSK5 PDCD11 PDE3B PDE4B PDE4D PDIA4 PDIA5 PDIA6 PDK4 PDLIM5 PDS5A PDSS2 PDXDC1 PDZD2 PDZD8 PDZRN3 PELI2 PEMT PER1 PER2 PER3 PEX3 PFKFB1 PGGT1B PGM3 PGRMC2 PHC3 PHF14 PHKA2 PHLDB2 PHLPP1 PID1 PIH1D2 PIK3C2A PIK3C2G PIK3R1 PIK3R4 PIM1 PIP4K2A PIPOX PITPNB PITPNC1 PIWIL2 PJA2 PKHD1 PKNOX2 PLA2G15 PLA2G2A PLA2G6 PLCB1 PLD1 PLEKHA5 PLET1 PLIN1 PLIN5 PLPP1 PLPP5 PLS3 PLXNA2 PLXNB1 PNISR PNKD PNN PNPLA7 PNRC1 POLR1B POMP PON1 PON3 POR POU2F1 PPA2 PPARA PPARGC1A PPARGC1B PPFIA2 PPFIBP1 PPFIBP2 PPHLN1 PPIP5K2 PPM1L PPP1CB PPP1R12B PPP1R13B PPP1R3C PPP2R2A PPP2R2B PPP2R3A PPP2R5A PPP2R5B PPP3CA PPP3R1 PRDM5 PRG4 PRKAG2 PRKCA PRKCE PROS1 PROSER2 PRSS41 PRSS53 PRSS55 PSD3 PSPC1 PTER PTP4A1 PTPRA PTPRG PTPRJ PTPRK PTPRM PTS PUF60 PUS1 PWWP3A PXDNL PXMP2 PYROXD2 PZP QSOX1 QTMAN R3HDM1 RAB11FIP3 RAB18 RAB24 RAB3GAP2 RAB7A RABGAP1 RACK1 RAD51B RAD9A RAI14 RALGAPA1 RALGAPA2 RALGPS2 RALY RANBP10 RANBP17 RANGAP1 RAPGEF1 RAPGEF2 RAPGEF4 RARB RASA1 RASD1 RASGEF1B RBFOX1 RBFOX2 RBM26 RBM41 RBMS1 RBMS3 RBP1 RBP4 RBPJ RCAN2 RCL1 RCOR3 REEP3 REEP5 RELCH RET RETREG1 REV1 REV3L RGCC RGS16 RHOBTB3 RIN2 RLF RMC1 RMND5B RND3 RNF111 RNF121 RNF144A RNF144B RNF24 RNF40 ROBO2 ROR1 ROR2 RORA RORC RPL10A RPL13 RPL3 RPS6 RPS6KA2 RPS6KA3 RRBP1 RREB1 RTN3 RUFY3 RUNDC3B SAA2 SAA4 SAT2 SBF2 SC5D SCAF8 SCAMP1 SCAP SCARF1 SCFD1 SCLT1 SCN7A SCN8A SCP2 SDCCAG8 SDS SDSL SEC23B SEC24B SEC24D SEC31B SEC63 SELENOF SELENOO SEMA4G SENP5 SEPTIN11 SERINC5 SERPINA1 SERPINA3 SERPINA4 SERPINE1 SERPINF1 SESN1 SESN2 SF3B1 SFRP1 SFXN1 SGIP1 SGK1 SH3BP5 SH3PXD2A SH3RF2 SHOC1 SHROOM3 SIK2 SIK3 SIL1 SIPA1L1 SIPA1L2 SLAIN1 SLC10A7 SLC12A7 SLC13A1 SLC13A3 SLC13A5 SLC16A1 SLC16A10 SLC16A12 SLC17A1 SLC1A1 SLC22A23 SLC22A3 SLC23A2 SLC25A18 SLC25A20 SLC25A21 SLC25A3 SLC25A37 SLC25A51 SLC27A2 SLC27A5 SLC2A10 SLC2A13 SLC2A9 SLC30A10 SLC31A1 SLC35D1 SLC37A1 SLC38A2 SLC38A3 SLC39A14 SLC39A6 SLC40A1 SLC41A2 SLC43A1 SLC44A1 SLC45A3 SLC47A1 SLC4A4 SLC5A6 SLC6A1 SLC6A11 SLC71A1 SLC7A2 SLC7A5 SLC9A2 SLC9A8 SLC9B2 SLCO1A2 SLCO1B1 SLTM SMAD1 SMAD4 SMG1 SMIM14 SMOC1 SMURF1 SND1 SNTB1 SNTB2 SNX13 SNX25 SNX29 SNX3 SNX9 SOAT2 SOBP SOD1 SON SORBS1 SORBS2 SORL1 SOX5 SOX6 SP100 SP140L SP3 SPAG1 SPATA16 SPATA6 SPATS2L SPEN SPOP SPPL2A SPPL3 SPSB1 SPTBN1 SPTSSA SQLE SQSTM1 SRBD1 SREBF2 SREK1 SRP54 SRPK2 SRRM2 SRSF11 SRSF6 SSR1 SSR2 ST20-MTHFS ST3GAL4 ST3GAL5 ST7 STARD13 STAT3 STAT6 STEAP4 STK24 STK3 STON2 STRAP STRC STRN3 STS STT3A STT3B STX8 STXBP5 SUCLG2 SUCO SUGCT SULT2A1 SURF4 SVIL SYN3 SYNE1 SYNE3 SYNPO TAF1D TANC2 TANGO6 TANK TASOR2 TBC1D2B TBC1D5 TBC1D8 TBCK TBX19 TCF12 TDRP TEAD1 TECTA TEKT1 TENM2 TF TFDP1 TFG TFR2 TGFBR2 TGM2 THADA THRB THSD4 THSD7A TIAM2 TIMM23 TLCD4 TLE1 TLE6 TLK1 TM9SF2 TM9SF3 TMCC3 TMED5 TMEFF2 TMEM120B TMEM135 TMEM25 TMEM259 TMEM39A TMOD3 TMTC2 TNFAIP2 TNFRSF10A TNFRSF1B TNFSF10 TNIK TNKS TNRC6C TNS1 TNS3 TOX TP53I13 TRAF7 TRAK1 TRAM1 TRAM2 TRAP1 TRHDE TRIB1 TRIB3 TRIM2 TRIM44 TRPC1 TRPC5 TRPM6 TRPV4 TSC22D2 TSC22D3 TSPAN15 TTC28 TTC36 TTC7B TTI1 TTPA TUBB2B TUBD1 TUSC3 TXNDC16 TXNDC5 TXNIP TXNRD1 TYK2 TYMP UBA5 UBAC2 UBE2D3 UBE2QL1 UBE3C UBL3 UBR1 UGDH UGGT1 UGP2 ULK2 ULK4 UNC93A UPP2 URB1 UROC1 USO1 USP25 USP43 UTRN VAV3 VGLL4 VMP1 VNN1 VPS13C VPS13D VPS37B VPS8 VWA3B WARS1 WASF3 WASHC4 WDFY3 WDR26 WDR27 WDR33 WDR44 WDR7 WDR72 WLS WNK3 WSB1 WWOX WWTR1 XRCC4 XYLT1 YWHAG YWHAH ZAP70 ZBTB16 ZBTB20 ZBTB7C ZC3H12C ZC3H7B ZCCHC24 ZCCHC7 ZCWPW1 ZDBF2 ZDHHC14 ZDHHC2 ZFAND5 ZFP36 ZFP36L1 ZFR ZFYVE16 ZHX2 ZMYND8 ZNF217 ZNF276 ZNF302 ZNF331 ZNF385B ZNF385D ZNF484 ZNF618 ZNF804B ZNHIT6 ZPR1 ZRANB3 ZSCAN25 ZZZ3
